Paper: PMC5728719 (part 2 of 6)
Source: Rummagene, which extracts columns of genes from supplementary tables. Genes are given as human symbols even where the study used another organism, and not in the table's order.

Column: elife-28415-fig4-data1.xlsx-DEG_info_Trailblazer_up_txt-Name
Genes (722): ABCA1, ABCA4, ABCA7, ABHD3, ABLIM1, ABLIM2, ACE, ACP3, ACSS1, ACTA1, ACTC1, ACTG2, ACTN2, ADAMTS15, ADAMTS2, ADAMTS3, ADAMTS7, ADAMTSL3, ADAP2, ADCY2, ADCY8, ADCYAP1R1, ADGRL4, ADM, ADPRHL1, ADRA1A, ADRA1D, AFAP1L1, AGBL1, AGBL3, AGRP, AIF1L, AIRE, ALDH1A2, ALPK2, ALPK3, AMPD1, AMY2A, ANGPT1, ANGPT2, ANKEF1, ANO1, ANO4, ANXA1, AOC1, APLNR, APOA1, APOBEC2, APOLD1, AQP1, AQP4, AQP8, ARHGAP22, ARHGAP25, ARHGDIG, ARHGEF17, ARHGEF33, ARHGEF37, ARHGEF4, ARR3, ARSJ, ASB12, ASB15, ASB2, ASPA, ATP1B4, ATP2B2, ATP4B, ATRNL1, B3GALT5, B3GAT2, B4GALNT3, BAALC, BAAT, BAMBI, BCL11A, BDH2, BDNF, BEST1, BIK, BMP2, BMP4, BMPER, BNC1, BTNL2, C16orf96, C1QTNF12, C6orf132, C7, C8B, CA14, CA2, CA3, CA8, CACNA1C, CACNA2D2, CACNB1, CACNG1, CAMK4, CAP2, CAPN6, CARD10, CARD11, CARMIL3, CASR, CAVIN3, CBLN1, CBLN2, CCBE1, CCDC181, CCDC198, CCDC33, CCDC80, CCM2L, CCN4, CD34, CD93, CDH5, CDH8, CEMIP, CFAP73, CFAP90, CHGB, CHRM3, CHRNA6, CIDEA, CIDEC, CILP, CLDN11, CLIC2, CLIC5, CLMN, CLUL1, CNKSR1, CNNM1, CNP, COL12A1, COL13A1, COL15A1, COL19A1, COL22A1, COL23A1, COL24A1, COL3A1, COL4A4, COL8A1, COLEC11, CPEB3, CPLX1, CPM, CPS1, CPXM2, CRB1, CRB2, CRLF1, CRYBA2, CSMD3, CSRP1, CSRP2, CSRP3, CTHRC1, CTNNA3, CX3CL1, CYGB, CYP11A1, CYP17A1, CYP26A1, CYP2R1, DAB2, DACT1, DCN, DDC, DENND2D, DENND4C, DES, DIPK2B, DIRAS2, DLK1, DLL1, DLL4, DNAH1, DNAH5, DNAJC6, DNASE1L3, DOCK10, DOCK5, DPF3, DPYS, DSCAML1, DSEL, DSP, DUSP16, DUSP26, EBF2, EDN1, EFEMP1, EGFL7, EGFLAM, ELAPOR1, ELAPOR2, ELMOD1, EMCN, ENPP6, ENTPD1, ENTPD8, EPAS1, EPGN, EPHA3, EPHA6, EPYC, ESAM, ESM1, ESR2, ESYT3, ETNPPL, F2RL2, F8, FAM110C, FAM162B, FAM20A, FAS, FBXO16, FCHSD1, FES, FEV, FGF13, FGFBP2, FGFRL1, FHL1, FIBIN, FKBP1B, FLT1, FLT4, FOXE3, FOXL2, FREM1, FRMD4B, FRMPD3, FSIP1, FXYD6, GAB3, GABRB1, GABRG3, GAD2, GAP43, GASK1B, GATA2, GATA4, GATA5, GATA6, GCHFR, GDPGP1, GFRA4, GGT5, GHDC, GJA4, GJD4, GNG10, GP5, GPAT2, GPC3, GPR143, GPR146, GPR88, GPX3, GRAP, GRHL3, GRIFIN, GRIK3, GRIN3A, GSC, GSTT1, GUCY2C, GYS2, GZMA, HAND1, HAVCR1, HCN4, HEPACAM, HGFAC, HHATL, HHEX, HK3, HLX, HNF4G, HOXA3, HPSE, HPSE2, HPX, HRG, HRH2, HS3ST2, HSBP1L1, HSD17B2, HSPB1, HSPB7, HSPB8, HTR2C, HTR4, IFI27L2, IFI30, IGFBP2, IGSF5, IKBKE, IL13RA1, IL13RA2, IL18R1, IL1R2, IL1RAPL2, IL34, IMPG2, INF2, INHBA, INHBB, INSYN1, IPCEF1, IRX6, ISL1, ISLR2, ITGB1BP2, ITPRID2, JCAD, KAT2B, KAZALD1, KCNE3, KCNE4, KCNH5, KCNIP1, KCNJ16, KCNJ2, KCNS3, KCNV1, KCTD14, KDR, KIAA1217, KIF26A, KIF3C, KITLG, KLB, KLF2, KLHL31, KLHL32, KLHL4, KLHL6, KRT8, KYNU, LAMA4, LAMC3, LAPTM4B, LDB3, LEKR1, LGALS1, LHX2, LHX9, LIX1, LMO2, LMO7, LMOD1, LMOD2, LMOD3, LMTK1, LOXL4, LRRC2, LRRC4C, LRRC56, LRTM2, LUM, LUZP2, LY86, LYPD2, MAB21L3, MACC1, MAL, MALRD1, MAML3, MAOA, MAP3K7CL, MAP3K8, MAPK13, MB, MBL2, MECOM, MEF2D, MELTF, MGAT4C, MICAL2, MID1, MMP11, MMP2, MOV10, MPPED2, MROH1, MROH8, MSANTD1, MSC, MSS51, MT4, MTTP, MUC4, MUSTN1, MYBPC3, MYCT1, MYF5, MYF6, MYH13, MYH14, MYL1, MYL2, MYL3, MYLK2, MYO15A, MYO3A, MYOCD, MYOD1, MYOM1, MYOM2, MYOM3, MYPN, MYRF, NALCN, NAV3, NCF2, NDNF, NEXN, NHS, NHSL2, NIBAN1, NKX2-5, NKX2-6, NMNAT3, NOX5, NPAS2, NPL, NPTX2, NPY, NRG1, NRK, NRP1, NRSN1, NRXN3, NSUN7, NTMT2, NTN4, NTNG2, NUAK1, NUP210, NXPH2, OBSCN, OLFML2B, OR5AS1, OSGIN1, OTOA, OTOP1, OTULINL, P2RX3, P2RX6, P2RY11, PALM2AKAP2, PAMR1, PARM1, PCDH10, PCDH15, PCDH8, PCSK2, PDE10A, PDE11A, PDE3A, PDGFB, PDIA2, PDLIM1, PDZD7, PDZRN3, PEX5L, PGC, PHKA2, PIGG, PIK3AP1, PIK3R5, PITX1, PITX2, PKP2, PLA1A, PLAAT1, PLAU, PLB1, PLCD4, PLD5, PLEKHH1, PLN, PLVAP, PMP22, POPDC1, POPDC2, POPDC3, POU1F1, POU2F3, PPARA, PPARGC1A, PPEF1, PPFIA2, PPM1H, PPP1R1B, PPP2R2B, PRDM6, PRKCH, PRKCQ, PROC, PROCR, PROK1, PROKR2, PROM1, PROZ, PRPS2, PRR16, PRSS23, PRX, PTPRU, PTPRZ1, QRFPR, RAB11FIP5, RAC2, RAMP2, RAPSN, RASGRP1, RASSF5, RASSF6, RASSF9, RBM20, RBM24, RBM46, RBM47, RBPMS2, RCAN2, RCSD1, RD3L, RDH10, RELL2, REM1, REPS2, RERGL, RET, REV3L, RGS4, RGS6, RHOC, RHOF, RIBC2, RIN3, RNF213, ROBO3, RPS6KB2, RS1, RSPH3, RSPH9, RYR2, S100A11, SCARF1, SCG2, SCN5A, SCTR, SDCBP2, SDK1, SELENBP1, SEMA3C, SEMA4G, SERPINF2, SERPINI1, SFXN3, SH2B2, SH2D4A, SH3BGR, SH3BGRL2, SH3GL3, SH3TC1, SH3TC2, SHISA2, SHISAL1, SIDT1, SIGIRR, SIK1, SIM2, SIX1, SLC12A8, SLC16A12, SLC18A2, SLC1A2, SLC28A3, SLC38A6, SLC39A14, SLC44A3, SLC46A1, SLC47A2, SLC6A19, SLC6A6, SLC6A7, SLC8A1, SLCO3A1, SMAD6, SMARCA4, SMPX, SMYD1, SNAP25, SNTB1, SNTG2, SOCS3, SOD3, SORBS1, SOX18, SPHKAP, SPINK4, SPINK7, SPNS2, SPOCK1, SPRY3, SPTBN5, SRD5A2, SSPN, STAB2, STC2, STRA8, STS, SULT1E1, SVEP1, SVOPL, SYK, SYN2, SYNC, SYNJ2, SYNPO2, SYNPO2L, SYT2, TACR3, TAGAP, TAGLN, TBX20, TBX3, TBXA2R, TC2N, TCF21, TECRL, TEK, TEKT5, TESC, TET3, TEX14, TEX55, TFPI, TFPI2, TGFB2, TGFBR2, THSD1, THSD7A, THY1, TIE1, TIFA, TINAGL1, TLE5, TLX1, TMCC3, TMEM100, TMEM196, TMEM268, TMEM37, TMEM61, TMEM82, TMOD1, TMTC4, TNFAIP2, TNFRSF8, TNN, TNNC1, TNNC2, TNNI1, TNNT2, TOB2, TOPAZ1, TOR4A, TOX2, TRABD2B, TRHDE, TRIB1, TRIM2, TRIM27, TRIM55, TRPC5, TRPM1, TSHZ2, TSPAN15, TSPAN18, TSPO2, TTC36, TTC9, TTLL2, TTN, TUFT1, UBXN11, UNC45B, UNC93A, UPP1, UTS2R, VEPH1, VGLL1, VIP, VIT, VSIG4, VSIR, VWA2, VWC2L, WBP1L, WFDC2, WIPF3, WNK2, WNT11, WNT2B, WNT5B, WSCD1, XIRP1, XYLT1, ZBTB38, ZBTB6, ZNF385B, ZP3

Column: elife-28415-fig4-data1.xlsx-DEG_HHSt11_Cluster1_vs_Cluster2-Name; elife-28415-fig4-data1.xlsx-DEG_HHSt11_1_vs_2_WNT_PCP-Name
Genes (364): ABLIM2, ADA, ADCY8, ADGB, ADGRG6, AGXT, AICDA, AJAP1, AKR1C1, ALB, AMER2, ANXA11, APC2, APOH, ARHGAP24, ARHGAP8, ARHGDIG, ARL11, ARL15, ATP7B, ATP8A2, BCHE, BCL9L, BEGAIN, BMPR1B, BOC, C1orf216, CA6, CACNA1E, CAMKK1, CAPN5, CAPSL, CASZ1, CCBE1, CCDC85C, CCNA1, CD44, CDH11, CDH2, CDHR1, CDK18, CELSR2, CERKL, CFAP161, CFAP77, CFC1B, CHL1, CHODL, CHST1, CITED4, CKB, CLDN1, CNKSR3, CNTFR, CNTNAP5, COL25A1, COL9A1, COL9A3, COLEC12, CORO2A, CORO2B, COTL1, CPLX2, CPXM2, CRABP2, CRB2, CSRNP3, CSRP3, CTNNA3, CTSC, CXCL12, CXCR4, CYP17A1, CYP26A1, CYP26C1, DACH1, DACT2, DBNDD1, DBX1, DIPK2B, DIXDC1, DKK3, DLC1, DLX5, DMBX1, DMRT2, DOC2B, EBF2, ECRG4, EDIL3, EDN1, EDNRB, EFCC1, EGFL7, ELK3, EN1, ENC1, EPHA7, ERBB4, ERMN, ETS1, EYA2, EZR, F13A1, F2RL3, F9, FABP3, FAM181A, FGB, FGF3, FGF8, FGFR4, FHDC1, FHL2, FLT4, FNDC1, FNDC5, FOXO1, FREM1, FRZB, FST, FYN, GAL, GALNT14, GALNT3, GALNT5, GASK1B, GC, GDF10, GDF2, GFPT2, GFRA4, GHDC, GJA8, GLI1, GMIP, GNG4, GNPDA1, GPR160, GREB1L, GREM1, GRIFIN, GRIK3, GRM3, GRM5, GSTA3, GYPC, HEXB, HNF1B, HNF4A, HOXA3, HPX, HRH1, HS3ST1, HTR1E, HTRA1, IL1RAP, IL20RA, INPP4B, IRX1, ITGA6, ITGB2, ITGB3, ITM2C, ITPK1, JAKMIP1, JAM2, KCNA5, KCNB2, KCNK16, KCNQ1, KCNS2, KCNU1, KCTD1, KHDC4, KIF25, KIF26A, KLF4, KLHDC8B, KSR1, LAMP5, LBH, LFNG, LGALS3, LGI1, LHX9, LINGO3, LIX1, LMCD1, LMO3, LMO4, LRATD2, LRRC2, LRRC3B, LRRC72, LRRN4, LTK, MAB21L4, MAP1B, MAP3K15, MAP3K5, MAP4K4, MAP7D2, MARVELD3, MEF2C, MEOX2, MID1, MMRN2, MSLN, MSX1, MXRA7, MYCN, MYL4, MYMK, MYO5C, NACC2, NANOG, NCKIPSD, NEDD9, NHS, NIBAN2, NKAIN1, NKD1, NPFFR2, NPTX1, NR0B1, NR1H4, NR5A2, NTRK2, NUAK1, NXPH2, OLIG3, OTOGL, PACSIN1, PAK5, PAMR1, PAPPA, PARD6A, PAX2, PCBD1, PCSK1, PDE4D, PDE8A, PDGFRA, PDLIM3, PDZK1IP1, PHACTR1, PHLDA2, PIM1, PLA1A, PLAC8, PLEKHH1, PLXNA2, PLXNA4, PRELP, PRMT2IP, PRSS35, PTGER3, PTN, PTPRN2, PTPRT, PXN, RAB26, RAB37, RAB4A, RAG2, RASD2, RASGRP1, RASGRP3, RASL11B, RASSF7, RETREG1, RFTN2, RFX4, RGCC, RGS7, RHOJ, RIC8B, RSPO1, RSPO3, RTN4RL1, RUNX3, RUSC2, RXRG, S100A13, SALL1, SASH1, SCN3A, SCN5A, SEMA3B, SFRP2, SH3BGRL2, SH3PXD2A, SHISAL1, SHROOM3, SLC24A2, SLC2A12, SLC2A5, SLC39A12, SLC39A8, SLIT3, SMOC2, SNAP91, SOCS2, SOX10, SP5, SPINT1, SPP1, SPRY2, SPTBN4, STARD8, STK31, STON2, SULT1C4, SYN3, TAFA1, TAFA2, TBX3, TENM3, TENM4, TFAP2A, TFAP2B, THSD4, TLL2, TMEM108, TMEM119, TMEM204, TMEM243, TMEM26, TMEM47, TMEM52B, TMEM8B, TNC, TP63, TRABD2A, TRPA1, TRPC6, TSHZ2, TTC29, TTR, TUBB3, UAP1L1, UBA7, UBASH3A, UNC5A, UPB1, USP2, VIPR1, VIPR2, VPS37B, VSTM2A, WIPF1, WNT4, WNT7B, WSCD1, WWC1, ZCCHC24, ZFHX4, ZIC1, ZIC3, ZNF488, ZNF608, ZNF703, ZP4

Column: elife-28415-fig4-data1.xlsx-DEG_HHSt11_1_vs_2_WNT_PCP-HHSt11_Cluster_1_2_WNT_PCP_genes_implicated_in_pathway_analysis
Genes (29): APC2, CD44, CDH1, CDH2, DKK1, DKK3, FZD10, GNAO1, NR5A2, PFN2, PPP2R2C, PRICKLE1, RSPO3, SDC4, SFRP5, SOX10, SOX13, SOX8, TGFB2, WIF1, WNT2B, WNT3, WNT3A, WNT4, WNT5B, WNT6, WNT7B, WNT8A, WNT8B

Column: elife-28415-fig2-data1.xlsx-11_Front_v_13_Front_DE_dn_txt-Name
Caption: profiled individual cells from different stream positions at three developmental stages (HHSt11,13,15; Figure 2A, **Figure 2—source data 1**)  Single-cell RNA-seq differential expression gene lists for all spatiotemporal subpopulation pairwise comparisons.All differential expression thresholds were set at log2 FC greater than 2 or less than −2 and adjusted p value less than 0.05. Individual pairwise comparisons are displayed as individual tabs within the spreadsheet
Genes (297): ABCA12, ABCA13, ABHD3, ACTA1, ACTG2, ACVRL1, ADAMTS13, ADAMTS2, ADCY2, ADIPOQ, AGTR2, AIF1L, AIRE, ALDH1A2, ANTXR1, ANXA13, AOC1, APOLD1, AQP1, AQP8, AR, AREG, ARHGAP25, ARHGEF33, ASIC4, ATF3, ATP12A, ATP2B2, BAALC, BAMBI, BEST1, BEST3, BRD2, C1QTNF6, C6orf132, CA2, CALD1, CAVIN1, CBFA2T3, CBX7, CCN4, CD109, CD34, CDH5, CETP, CFAP184, CHRDL1, CHRM4, CHRNA6, CLMP, CLUL1, CNNM1, COL12A1, COL19A1, COL25A1, COL4A4, COLEC11, COMP, CPEB2, CPED1, CRACR2A, CRB1, CRP, CRYGS, CSRP2, CTBS, CTNNA3, CYGB, DAB2, DES, DIPK2B, DLL1, DLL4, DLX1, DLX3, DLX6, DOK2, DSCAML1, EBF1, EBF2, EBF3, ELN, ENDOD1, ENPP6, ENTREP1, ERC2, ESAM, ESR2, EZR, F2RL2, FAM20A, FES, FGFBP2, FIBIN, FLI1, FOXL2, FOXN4, FOXO1, FRMPD1, FSCN2, FXYD6, GAD2, GASK1B, GATA2, GATA4, GGT5, GGT7, GPR156, GPR83, GPR88, GPX3, GUCY2C, GZMA, HAND1, HCN4, HEG1, HHEX, HK3, HLX, HNF4G, HOGA1, HSPB1, IFI27L2, IGFBP2, IGFBP7, IGSF10, IL17B, IL17RE, IL2RG, INSYN1, ISM1, IYD, KAZALD1, KCNE3, KCNH2, KCNJ2, KCNK15, KCTD12, KCTD14, KCTD16, KLHL30, KLHL4, KLHL6, LAD1, LAMTOR1, LCAT, LHX6, LHX9, LMO7, LMOD1, LNP1, LRRC56, LRTM1, LUZP2, LY86, MAB21L2, MAP3K7CL, MB, MECOM, MGAT4C, MMP11, MMP9, MMRN2, MSC, MUSTN1, MXRA5, MYCT1, MYF5, MYF6, MYH13, MYL1, MYLK2, MYOCD, MYOD1, MYT1, NCF2, NGFR, NMNAT3, NPAS2, NPY5R, NRG2, NRN1, NT5C1A, OLFML2B, OPN3, OPRD1, OSMR, OSR1, OTX2, PAOX, PCARE, PCP4, PDC, PDIA2, PIK3R5, PITX1, PJVK, PKP2, PLAAT1, PLEKHH1, PLVAP, PMEPA1, PMP22, POPDC2, POU4F3, PPP1R17, PRDM6, PRICKLE1, PROZ, PRR16, PRRX1, PRRX2, QRFPR, RAC2, RAMP2, RAPSN, RASGRP3, RBM20, RBP2, RBPMS2, RERG, RGS3, RHOC, RNF19B, ROBO3, RPS6KA2, RUNX1T1, RXFP1, SATB2, SCG2, SCML4, SCN2A, SDC4, SKAP1, SLC12A1, SLC17A8, SLC38A6, SLC46A3, SLC6A7, SLC7A10, SLC7A14, SLC9A7, SLITRK6, SMAD6, SMPX, SMYD1, SNAI1, SNTA1, SNTG2, SOX18, SPHKAP, SPINK5, SPINK7, SRMS, SSPN, STAB2, STEAP4, STMN4, SUSD5, SYNPO2, TACSTD2, TAGAP, TAGLN, TBXA2R, TCF21, TECPR1, TEK, TEKT5, TFPI2, TGM4, TMEM45A, TMEM81, TMPRSS11D, TNFRSF4, TNFRSF8, TNNI1, TNNI2, TNS4, TOPAZ1, TOX2, TRIM27, TRIM55, TRPV3, TSPEAR, TWIST1, USH1G, VCAM1, VNN1, VSIG4, VSIR, WNT2B, WNT5B, XIRP1, ZBTB7C, ZNF385B, ZNF536, ZP3

Column: elife-28415-fig2-data1.xlsx-11_Front_v_13_Front_DE_up_txt-Name
Genes (249): ABCA4, ABTB2, ADARB2, ADCY7, ADGB, ADH6, AGBL1, AGMO, AGT, AGXT2, AMPH, AMZ1, ANKFN1, ANKRD29, ANKRD33B, APC2, APOH, ATP10B, ATP7B, AXDND1, BBOF1, BCL11A, BCL2L14, BCO2, BICDL1, BMX, BPIFB3, BRINP3, C1S, CA12, CA13, CAB39L, CALB1, CAPN8, CASQ2, CAV3, CCDC198, CCNA1, CD83, CDH20, CDH6, CDH7, CEL, CELSR2, CEP126, CFAP65, CFAP70, CHMP4C, CHODL, CHRNA9, CLEC19A, CLPB, CLVS1, CNGA2, CNTN1, COL7A1, CRHR1, CRYBA4, CYP26A1, DACT2, DBX1, DCHS1, DOCK8, DRAXIN, DRP2, EGF, ELF3, ELFN2, ENO2, ENTPD3, EPHA4, ERBB4, FABP7, FADS6, FAH, FAM13C, FAM181A, FAM81A, FFAR4, FGD4, FHAD1, FMN2, FMOD, FYB2, FZD10, GABRA6, GAL3ST1, GBE1, GC, GDF10, GJA9, GJB1, GNAO1, GPM6A, GPR139, GPR151, GRIA4, GRIFIN, GRM5, GSG1L, HABP2, HBG1, HBG2, HBZ, HCN2, HNF1A, HOXD3, HPX, HRH1, HRH3, HS3ST6, HTR1E, HTRA3, IL13RA2, IL20RA, JAM2, KCNA4, KCND2, KCNQ3, KCNS1, KIT, KLHDC7A, KLHL25, KRT222, KSR2, LAMC2, LGALS3, LMX1A, LRRC17, LTK, MAMDC2, MAP3K15, MAP6, MAPK8IP1, MARVELD3, MATN1, MC1R, MC5R, MDGA2, MEIG1, MEOX2, METRN, MGP, MLC1, MLPH, MOXD1, MSX1, MTTP, MYO3B, NANOG, NFATC2, NMUR1, NPBWR2, NPTX1, NR4A2, NR4A3, NRAP, NTRK2, NXNL1, OLIG3, OPTC, OTOGL, PADI3, PAPPA, PAX3, PHC3, PKIB, PLP1, PLS1, PLXNA4, PNOC, PODXL2, PPDPFL, PPFIA4, PPM1J, PPP1R1C, PPP2R2C, PRDM12, PRKAA2, PROC, PSCA, PSD2, PTN, PTPN5, PTPN6, PTPRQ, PTX3, R3HDML, RASD2, RASGEF1C, RBP7, RGCC, RGR, RGS22, RHBDL1, RNF212, RPH3A, RPRML, RRAD, RTN4RL1, RUSC2, SCIN, SCRG1, SCUBE2, SEZ6L, SH2D4B, SHISA3, SLC14A2, SLC4A5, SLC6A11, SLCO2A1, SLCO4A1, SLITRK5, SNAP91, SNCA, SOX10, SPAM1, SSTR2, ST18, STARD4, STK32A, SUSD3, SYN3, SYT6, SYT8, TAFA1, TAL2, TBX6, TM6SF2, TMC3, TMEM255B, TNNT3, TOGARAM2, TRAT1, TRPM8, TRPV4, UBXN11, USF1, WDR72, WNT7B, WSCD2, XK, ZBBX, ZBTB20, ZDHHC15, ZIC1, ZIC3, ZNF488, ZPLD1

Column: elife-28415-fig2-data1.xlsx-11_Front_v_13_Leader_DE_dn_txt-Name
Genes (150): ABHD3, ACACB, ACSL5, AGTR2, AIRE, ANTXR1, AR, AREG, ARHGEF38, ASIC4, BAIAP2L2, BARX1, CALD1, CALHM5, CARD9, CBFA2T3, CCDC170, CCDC89, CDC20B, CDH12, CDHR2, CETP, CHRDL1, CHRM4, CHRM5, CLIC5, CLMP, CNMD, COMP, CORIN, CPEB2, CPED1, CPO, CRP, CXCL12, DES, DLX1, DMRT3, DSCAML1, EBF3, ENDOD1, EPN3, FBXO43, FETUB, FGF4, FGFBP2, FLI1, FOXL2, FOXO1, FSTL3, FSTL5, FYB1, G0S2, GABRE, GABRR3, GAL, GJA3, GPR156, GPR83, GRP, GYPC, GZMA, HEG1, HEPACAM2, IGFBP2, IGSF10, IL17RE, INHA, KCNC1, KCNH2, KCTD14, KCTD16, KIF19, KLHL31, KLHL4, LAMTOR1, LCAT, LHX6, LMOD1, LUZP2, MAB21L2, MALRD1, MEP1B, MFAP3L, MMP9, MOV10L1, MUSTN1, MYF5, MYH13, MYL1, MYOCD, MYOZ2, NEFH, NFATC1, NGFR, NODAL, NR0B1, NRN1, OBSCN, OPN3, OR11A1, OSGIN1, OSR1, P2RX1, P2RY12, PCP4, PGLYRP2, PITX1, PKDREJ, PKP1, PRICKLE1, PRLR, PRR16, PRRX1, PRRX2, RAB25, RAMP2, RERG, RGS8, RGSL1, RIPPLY1, RSAD2, RUNX1, SATB2, SERPINB2, SIM1, SKAP1, SLC17A8, SLC30A10, SLC6A1, SLC6A7, SNAI1, SPHKAP, SPINK5, SRMS, STMN4, SUSD5, TAT, TBX19, TEKT5, TFPI2, TGM4, TMEM45A, TNFRSF8, TNFSF11, TRIM27, TWIST1, XRRA1, ZBTB7C, ZNF385B

Column: elife-28415-fig2-data1.xlsx-11_Front_v_13_Leader_DE_up_txt-Name
Genes (214): ABLIM2, ACAN, ACSL6, ADGRB3, ADH6, AGMO, AGT, AIFM3, AK7, AKAP6, ANKFN1, ANO3, APC2, APOH, ARHGAP20, ARMC2, ART4, BAAT, BCL11A, BCL2L14, BEGAIN, C21orf58, CA12, CACNB2, CALN1, CARMIL2, CASZ1, CAV3, CCNA1, CD83, CDH10, CELSR2, CERS1, CLCN1, CNGA2, CNIH3, COL15A1, COL21A1, COL6A2, COLQ, CORO2A, CRB2, CRHR1, CRYBA4, CRYGN, DHRS3, DLG2, DMRT1, DNAH1, DNAI7, DOCK8, DPEP1, DRAXIN, EGF, EN1, EPHA10, EPHA4, EVA1A, FADS6, FAH, FAM13C, FAM181A, FGF7, GABRB3, GABRG3, GABRP, GALNT9, GC, GDF10, GLDN, GLRB, GNAO1, GPR151, GREB1L, GRM3, GRM5, GSG1L, HBE1, HBG1, HCN2, HHEX, HMX1, HNMT, HOXB3, HOXD3, HPSE, HRH1, HRH3, HTR1E, HTR2C, HTR7, IL13RA2, JAKMIP3, JAM2, KCNC2, KCNK2, KCNQ3, KIAA0408, KLHDC7A, LAMC2, LIX1, LRAT, LRIG1, LRRC7, LRTM2, LTK, MAMDC2, MAP3K9, MARVELD3, MBOAT1, MLC1, MLPH, MOV10, MST1R, MSX1, MTTP, MYOM3, NANOG, NDP, NEB, NKD1, NOX3, NR5A2, NRG1, NSUN7, NTRK2, NXNL1, ODF2L, OLIG3, OPRL1, OTOA, OTOGL, OVOL2, PAX3, PIEZO2, PKIB, PLA1A, PLCH1, PLEK2, PLXNA4, PPFIA2, PPFIA4, PPM1J, PPP1R9A, PTN, PTPN5, PTPN6, RAB38, RASD2, RDH10, RFX4, RFX8, RGCC, RGR, RGS7, RNF212, RNF213, RTN4RL1, RYR2, SCARF1, SCUBE2, SERPINF2, SEZ6L, SLAIN1, SLC14A2, SLC18A2, SLC28A3, SLC35F4, SLC4A5, SLC5A12, SLC60A1, SLC6A11, SLIT2, SNAP91, SNCA, SOX13, SSTR2, STMN2, STOML3, SULT1C4, SVOPL, SYCP2, SYN3, SYT14, TAL2, TBX6, TDRD5, TEK, THY1, TMC3, TMEM117, TMEM132B, TMEM196, TMEM82, TNNT3, TOGARAM2, TRAT1, TRHR, TRPM6, TRPM8, TRPV2, TSHZ2, TTN, UBAP1L, UGT8, UNC45B, VIP, VSTM2A, WNT7B, XK, ZIC1, ZIC3, ZNF488, ZNRF3

Column: elife-28415-fig2-data1.xlsx-11_Front_v_13_Trailer_DE_dn_txt-Name
Genes (125): ABCA12, ABI3BP, ACACB, ACVRL1, ADAMTS2, AGTR2, ALOX5AP, AMIGO3, ANXA13, AQP5, AR, AREG, ASB11, BRDT, BRICD5, C3orf52, CALD1, CAPS2, CBFA2T3, CBX7, CCDC170, CD79B, CD8A, CDHR2, CHRNA10, CHRNA3, CLMP, CNMD, CPED1, CRP, CRYGS, CSF1R, CXCL12, CXCL8, DDX4, DLX1, DMRT3, DSCAML1, ELN, ENDOD1, ESR2, FGF20, FGF5, G0S2, GABRA5, GABRE, GPR156, HEBP2, HTR1A, HYDIN, IL17RE, ISM1, KIF19, LAD1, LAMTOR1, LCAT, LECT2, LIPI, LMOD1, LRRC56, LUZP2, MAB21L2, MFAP3L, MGAT4C, MMP9, MOV10L1, MTERF2, MYF5, MYL1, MYO1H, MYOCD, MYOM2, NCF4, NEUROD1, NHLH1, NODAL, NTN1, OLFM4, OPN3, OPN5, OSTN, P2RX1, P2RY11, PAPPA2, PCP4, PI16, PLB1, POU4F3, PPP1R17, PRR16, PRRX2, PTPN22, RAMP2, RGS8, RHBDL3, RIPPLY3, ROS1, RSAD2, SACK1F, SATB2, SBK1, SERPINA10, SERPINB10, SERPINB2, SHOC1, SIM1, SIX6, SLA2, SLC25A48, SLC30A10, SLC46A3, SLC5A11, SLC5A8, SNAI1, SSPN, STEAP4, TAT, TMEM45A, TNFSF11, TNNI2, TRPC7, UTS2R, VIL1, WDR17, ZBTB7C

Column: elife-28415-fig2-data1.xlsx-11_Front_v_13_Trailer_DE_up_txt-Name
Genes (176): AANAT, ADAM11, ADGRG3, ADTRP, AGMO, AGT, AIFM3, ALPK2, ANKFN1, ANKRD42, APC2, APOH, AQP12A, ARHGAP20, ASB14, ATP10B, ATXN1, BCAS1, BEGAIN, BMX, BRINP3, C21orf58, CA7, CAPN6, CAPN8, CAV3, CBLN2, CCDC198, CD83, CDH20, CEMIP, COL15A1, COL17A1, COL3A1, CRB2, CSMD3, CWH43, DAZL, DENND2D, DNAH9, DRC11, EGF, ELFN2, EOMES, EVI2A, F7, F8, FAM180A, FAM181A, FAM81A, FBXO40, FGF1, FHAD1, FLT1, FMNL1, FSD2, GABRR2, GC, GLDN, GLIS1, GNG13, GPR119, GPR12, GRIN2C, GRM5, GTF2A1L, GYS2, HAPLN2, HBG1, HBG2, HCN2, HGFAC, HRH1, HRH3, HTR2C, HTR7, IGSF1, IL16, IL1RAPL1, ITIH2, JADE2, KCNA4, KCNH1, KCNS1, KLF2, KSR2, LAMC2, LMTK1, LRATD2, LUM, MAEL, MATK, MCTP1, MECOM, MEIG1, MISP, MKX, MLANA, MLPH, MOV10, MST1R, MTTP, MUC5AC, MYOM3, NANOG, NHERF4, NIM1K, NPBWR2, NPTX1, NRG1, NUAK2, ODF1, OPRL1, OTOF, PDZD2, PHC3, PLA1A, PLCD4, PLEK2, PNOC, PNPLA2, POPDC2, PPFIA4, PYROXD2, RASD2, RGCC, RGS22, RGS7, RIBC2, RNF212, RRAD, RYR2, SBSPON, SHISAL1, SLAIN1, SLC14A2, SLC18A2, SLC28A3, SLC35D3, SLC35F4, SLC4A5, SNCA, SPIRE2, SPTB, SSC4D, ST6GALNAC6, STK32B, SULT1C4, SUSD4, SYN3, SYNPO2L, SYT13, TBX6, TDRD5, TEK, TENM2, TG, TIE1, TMC3, TMED8, TMEM156, TMEM8B, TNFRSF1B, TNN, TNNI3K, TRPC6, TRPM2, TRPM8, TTN, TXK, VIP, VSX1, VWA1, VWA3B, XAF1, ZIC3

Column: elife-28415-fig2-data1.xlsx-11_Front_v_15_Front_DE_dn_txt-Name
Genes (354): ABCA13, ABHD3, ABI3BP, ACSL5, ACTA1, ACTC1, ACTG2, ACVRL1, ADAMTSL3, ADIPOQ, ADPRHL1, AGTR2, AIF1L, AIRE, ALPK2, ALX1, AMPD1, ANGPT1, ANGPT2, AOC1, APOBEC2, APOLD1, AQP8, AREG, ARHGAP22, ARHGAP25, ARHGAP40, ARID5B, ASB12, ASB15, ASB2, ATF3, ATP12A, B3GAT2, BAMBI, BARX1, BCL2L15, BEST1, BEST3, BRD2, C6orf58, C7, CA2, CALCRL, CALD1, CAMKV, CAPN14, CARD9, CARMIL3, CASR, CAVIN1, CBFA2T3, CBX7, CCN4, CD109, CDH5, CIDEC, CLIC5, CLMP, CLUL1, CNMD, COL12A1, COL19A1, COL25A1, COL4A4, COLEC11, CPEB2, CPED1, CPLX1, CRB1, CRP, CRYBA2, CSF1R, CSRP2, CSRP3, CTNNA3, CXCL12, CYGB, CYP26A1, CYP2R1, DAB2, DAPK3, DDC, DES, DLX1, DLX3, DLX5, DLX6, DSCAM, DUSP26, EBF3, EDN1, EDNRA, ELAPOR1, ELN, EPN3, ERC2, ESAM, ESR2, ETNPPL, F2RL2, FAM20A, FAM81A, FAS, FBLN5, FES, FGF1, FGF20, FGL1, FHL1, FHL5, FIBIN, FILIP1L, FLI1, FOXC2, FOXE3, FOXO1, FSCN2, FSTL5, FXYD6, G0S2, GABRA5, GABRG3, GAD2, GAL, GASK1B, GATA2, GATA4, GDF5, GJA3, GPC3, GPR146, GPR88, GRIN3A, GRK5, GSC, GUCY1A2, GUCY2C, HAND1, HAVCR1, HCN4, HDAC9, HEG1, HGD, HHEX, HK3, HLX, HRG, HSPB1, HSPB7, HSPB8, IFI27L2, IGFBP7, IL13RA2, IL1RAPL2, INHA, INHBA, INPP4B, INSYN1, ISL1, ITGA8, ITGB5, KCNJ2, KCNJ5, KCNK9, KCTD12, KCTD14, KDR, KIF26B, KLHL31, KLHL4, KLHL6, LAD1, LDB3, LDHA, LMCD1, LMNA, LMOD1, LMOD2, LPL, LRRC52, LRRC56, MAB21L1, MAB21L2, MALRD1, MAPKAPK2, MARCO, MECOM, METAP1D, MFAP3L, MME, MMP2, MMP9, MSC, MTERF2, MXRA5, MXRA7, MYBPC3, MYCT1, MYF5, MYF6, MYH14, MYL1, MYL2, MYL3, MYO15A, MYOCD, MYOM1, MYOM2, NANOS1, NARF, NEURL1B, NEXN, NFATC1, NFIB, NKX2-8, NMNAT3, NODAL, NPAS2, NPBWR1, NR0B1, NRN1, OBSCN, OLFML2B, OR5AS1, OSGIN1, OTC, OTOA, OTX2, P2RY11, PALM2AKAP2, PALMD, PARD6A, PCDHA11, PCP4, PDGFB, PGLYRP2, PI16, PIGG, PITX2, PKP2, PLB1, PLVAP, PMEPA1, POPDC1, POPDC2, POPDC3, POU1F1, POU4F3, PPP1R14C, PPP1R17, PPP1R3C, PRDM6, PRICKLE1, PROCR, PROK1, PROZ, PRR16, PRRX1, PRRX2, PRSS23, RAB25, RAC2, RAI14, RAMP2, RASGRP3, RASSF5, RASSF9, RBM24, RBPMS2, RCSD1, REM1, RERG, RFLNB, RGS3, RGS6, RHOC, RHOH, RIPPLY1, RPS6KB2, RSPH9, RUNX1T1, SACK1F, SATB2, SH3BGR, SIAH3, SIM1, SIM2, SKAP1, SLC25A12, SLC25A30, SLC30A10, SLC45A3, SLC46A1, SLC67A1, SLC6A7, SMAD6, SMARCA4, SMPX, SMYD1, SNAI1, SPNS3, SPRY4, SPTBN5, SRL, SSPN, STEAP4, STOM, SUSD5, SYNPO2, SYT4, SYTL3, TACR3, TAGLN, TBX2, TBX20, TBX3, TBXA2R, TECRL, TENT5A, TFAP2C, TFPI2, TGM4, TIMP3, TINAGL1, TLE5, TMEM37, TMEM45A, TMOD1, TMPRSS4, TNFSF11, TNNC1, TNNC2, TNNI1, TNNI2, TNNT2, TPM1, TRIM27, TRIM55, TSC22D3, TSPAN19, TTN, TWIST1, UNC5B, UTS2R, VCAM1, VWF, WDR17, WFDC1, WNT5A, XIRP1, ZAP70, ZNF385B, ZNF536

Column: elife-28415-fig2-data1.xlsx-11_Front_v_15_Front_DE_up_txt-Name
Genes (418): AANAT, ABCA3, ABCG8, ABTB2, ACAN, ACOT12, ACSL6, ADAMTS20, ADAMTSL1, ADGRB1, ADGRB2, ADGRB3, ADGRD2, ADGRG3, ADGRV1, AGR3, AK9, AMZ1, ANGPTL4, ANKFN1, ANKRD22, ANKRD29, ANOS1, APC2, APOH, AQP12A, ASS1, ASTN1, ATP10B, ATP1B4, ATP7B, ATP8A2, AXDND1, BCL2L14, BICDL1, BMP4, BMX, BNC1, BPIFB3, BPIFB4, BRINP2, C1S, C6orf163, CA10, CA12, CABP7, CACNA2D3, CALB1, CAPN3, CAPS2, CAPSL, CAV3, CBLN4, CCDC180, CCNI2, CD83, CDH10, CDH18, CDH20, CDH7, CDHR3, CFAP52, CFAP65, CHRNA9, CIB3, CLCA2, CLVS1, CNGB1, CNIH3, CNP, COL15A1, COL17A1, COL8A1, COL9A1, COL9A3, COXFA4L3, CRACDL, CRHR1, CRNN, CRYAB, CRYGN, CSMD1, CSMD3, CTSZ, DACT2, DAGLA, DAZL, DBNDD1, DBX1, DGKI, DISP3, DLEC1, DMBX1, DMRTB1, DNASE2, DOCK3, DOCK8, DRAXIN, DRP2, DTX4, EDNRB, EFNB2, EGF, ELF3, ELFN2, EOMES, EPCIP, EPHA4, EPHB1, ERP27, F7, FABP7, FADS6, FAM13C, FAM163B, FAM180A, FAT3, FDFT1, FGD4, FHAD1, FMN2, FOXG1, FRMPD3, FSD2, FYB2, FZD10, GAB3, GABRA6, GABRB3, GABRR2, GAL3ST1, GALNT15, GALNT17, GALNT6, GAP43, GBE1, GC, GCG, GDF10, GFRA2, GJA9, GJB1, GJD4, GLRB, GNAO1, GPM6A, GPR119, GPR151, GPR157, GPR37L1, GRB14, GREM2, GRIA3, GRIA4, GRID2, GRIN2C, GRM3, GRM4, GRM5, GYS2, HAPLN2, HBE1, HBG1, HBG2, HNMT, HRH1, HRH3, HS3ST6, HTR1E, HTR7, IFI30, IGSF11, IGSF9, IL17REL, IL1RAPL1, IL20RA, INSC, IQSEC3, ITGBL1, ITPK1, ITPR3, JADE2, JAKMIP3, JAM2, KCNA4, KCNE4, KCNH1, KCNK3, KCNK5, KCNQ3, KIAA1755, KIFBP, KIT, KLF2, KLF9, KSR2, LAMA3, LAMC2, LMTK1, LMX1A, LMX1B, LRATD2, LRIG1, LRRN2, LTK, MAMDC2, MAP3K15, MAP3K6, MAPK10, MAPK8IP1, MARVELD3, MATK, MATN1, MATN4, MC1R, MEGF9, METRN, MGAT5B, MGST2, MID2, MLANA, MLC1, MLPH, MMP17, MOXD1, MSLN, MTTP, MUC13, MUSK, MYLK, MYO7A, MYRIP, NANOG, NCALD, NDST4, NEB, NEURL2, NFASC, NHERF4, NIM1K, NIPAL4, NKD1, NLGN3, NOG, NOX3, NPBWR2, NPFFR2, NPHS2, NR5A2, NR6A1, NRAP, NRCAM, NRROS, NRXN3, NSUN7, NTM, NTN3, NTRK1, ODAD2, ODF1, OLAH, OLIG3, OPRL1, OTOF, OTOGL, OTOR, P2RY2, P2RY4, PADI1, PADI3, PAQR7, PARP9, PAX3, PCSK1, PLAC8, PLCXD2, PLEKHS1, PLK2, PLP1, PLXNA4, PNPLA2, PPFIA4, PPM1J, PPP2R2C, PPTC7, PRDM12, PROCA1, PRSS35, PRSS56, PRSS57, PSCA, PSTPIP1, PSTPIP2, PTH, PTN, PTPN6, PTPN7, PYROXD2, RAI1, RAMP3, RANBP3L, RASGEF1C, RBP4, RBPJL, REDIC1, REEP6, RFX4, RFX8, RGCC, RGR, RGS22, RHOBTB3, RHOU, RNF213, RORB, RPH3A, RPRML, RSPO3, RTN4R, RTN4RL1, RUNDC3A, RXRG, SACK1B, SAMD5, SCARF1, SCEL, SCGN, SEC16B, SELP, SEMA3D, SEMA6B, SEMA7A, SEZ6L, SGIP1, SHC4, SLC12A3, SLC14A2, SLC16A2, SLC1A3, SLC22A16, SLC27A6, SLC28A3, SLC29A4, SLC35F4, SLC39A12, SLC4A5, SLC5A12, SLC6A5, SLCO2A1, SLCO4A1, SLIT2, SMPD3, SOX10, SOX8, SPECC1, SPP1, SPTLC3, SSC4D, SSTR1, ST18, ST8SIA1, STAC, STAP1, STARD4, STK32C, STMN2, SULT1C4, SVOPL, SYCP1, SYN3, SYNDIG1, SYNDIG1L, SYT13, SYT16, TAFA1, TAFA5, TAL2, TBX6, TDRD5, TEKT2, TENT5D, TFAP2B, TG, TM6SF2, TMC3, TMC5, TMCC2, TMEM132B, TNC, TNFRSF13B, TNFRSF19, TNFSF8, TNNT3, TRARG1, TRHR, TRMT9B, TRPC6, TRPM3, TRPV1, TRPV2, TRPV4, TXK, UBAP1L, VIP, VSTM2A, VSX2, VWA1, VWA5B2, WDR72, WNT7B, WSCD2, XAF1, ZBBX, ZIC1, ZIC3, ZNF185, ZNF703, ZPLD1

Column: elife-28415-fig2-data1.xlsx-11_Front_v_15_Leader_DE_dn_txt-Name
Genes (244): ABCA13, ABHD3, ACACB, ACSL5, ACTG2, ADAMTS10, ADAMTS13, ADAMTSL3, ADRA1B, AGTR2, AIF1L, ALCAM, AMIGO3, ANKRD22, ANTXR1, AQP3, AR, AREG, ARHGAP40, ASIC4, ATF3, ATP12A, BARX1, BATF, BCL2L15, BHLHE40, BLK, C1QTNF6, CA2, CALD1, CALHM5, CARD9, CBFA2T3, CBX4, CBX7, CDH12, CEBPB, CHAC1, CHGA, CHRDL1, CHRNA3, CLDN19, CLMP, CLUL1, CNMD, CNNM1, COL12A1, COL19A1, COL25A1, CORIN, CPEB2, CPED1, CSF1R, CSRP3, CXCL12, CYTH4, DBX2, DDX4, DES, DLX1, DLX6, DOK2, DSCAM, EBF3, EDNRA, ELN, EMX2, EPN3, ERC2, FAM20A, FAM3D, FAS, FBLN5, FGF20, FGF4, FGF5, FHL5, FIBIN, FILIP1L, FLI1, FOXL2, FOXO1, FSCN2, FSTL3, GABRA4, GABRE, GABRG3, GAL, GAREM2, GGT7, GPR156, GPR88, GRIN2B, GRP, GSC, HEG1, HGD, HPGDS, HRG, IGFBP7, IL15, IL17RE, IL2RG, IQCJ, ITGB5, IYD, JDP2, KCNH2, KCNJ2, KCNK9, KIF19, KIF6, KRT4, KRT5, LAD1, LCAT, LHX6, LMNA, LMOD1, LPAR1, LRRC52, LRTM1, LUZP2, MAB21L1, MAB21L2, MAPKAPK2, MASP1, MAT1A, MECOM, MFAP3L, MME, MMP9, MOV10L1, MSC, MUC16, MXRA5, MYF5, MYL1, MYOCD, MYOM2, MYT1, NANOS1, NCF4, NEUROD1, NEXN, NGFR, NHLH1, NKX2-8, NME1, NOL4, NRG2, NRN1, NTN1, NYAP2, OLFML2B, OPN3, OR11A1, OTX2, PALMD, PCP4, PCSK4, PDC, PGLYRP2, PJVK, PKP2, PLCB2, PLCXD1, PLEKHG5, PMEPA1, PNMT, POU4F3, PPP1R17, PRELP, PRICKLE1, PRR16, PRRX1, PRRX2, PTPN22, PTPRB, RAMP2, RAP2B, RERG, RFLNB, RGS3, RGS8, RHOC, RHOH, ROBO3, ROS1, RUNX1, RUNX1T1, SACK1F, SAMSN1, SATB2, SDC4, SELENOP, SERPINA10, SERPINC1, SHH, SHOX2, SLA2, SLC12A5, SLC30A10, SLC46A3, SLC6A7, SLC7A10, SNAI1, SOCS2, SPRY4, SRMS, SRRM3, SSPN, SSTR3, STEAP3, STEAP4, STOM, SUSD5, SYT4, TACSTD2, TAGLN3, TAT, TBX19, TCF21, TFPI2, TGM4, TLX2, TMEM45A, TMEM59L, TNFRSF8, TNFSF11, TPM1, TRAF3IP3, TRIM55, TSPAN1, TWIST1, UNC5A, VCAM1, WDFY4, WDR17, WFDC1, WFIKKN2, ZAP70, ZNF385B, ZNF536

Column: elife-28415-fig2-data1.xlsx-11_Front_v_15_Leader_DE_up_txt-Name
Genes (321): ABLIM2, ABTB2, ACAN, ACP3, ACSL6, ADAM8, ADAMTS7, ADCY8, ADGRD2, AGMO, AIFM3, ALPK1, AMZ1, ANKEF1, ANKRD24, ANKRD33B, ANKRD60, ANOS1, APC2, APOH, AQP12A, ARMC3, ASTN1, ATP1B4, BAAT, BCAS1, BCL11A, BCL2L14, BEGAIN, BFSP2, BMP4, C1S, C1orf116, C20orf96, C6orf163, CABCOCO1, CABP7, CALCA, CALN1, CAPN8, CASZ1, CATSPERE, CAV3, CCDC141, CD83, CDH10, CDH20, CDH7, CELSR2, CERS3, CFAP65, CHRNA9, CIMAP3, CLYBL, CNGA2, CNIH3, COL7A1, COL9A1, COL9A3, COLQ, CRHR1, CRNN, CSGALNACT1, CSMD1, CSMD3, CTSZ, CXCR4, CYP17A1, DACT2, DCLK1, DHRS9, DLGAP2, DMRTB1, DRAXIN, EDNRB, EGF, ELL2, EPCIP, EPHA4, EPHA7, EPHX4, FABP3, FABP7, FADS6, FAM13C, FAM180A, FAM181A, FAM222A, FBXO16, FGD4, FHAD1, FHL2, FOXG1, FRS3, FYB2, FZD10, GABRA6, GAL3ST1, GATAD2B, GBE1, GC, GDF10, GFRA3, GJB1, GJD4, GLDN, GLI1, GLIS1, GLRX, GOLPH3L, GPR151, GPRIN3, GREB1L, GRIA3, GRIN2C, GRM5, GSG1L, GTF2A1L, HABP2, HAPLN2, HBE1, HBG1, HBZ, HCN2, HEBP2, HIVEP2, HNF1A, HOXB1, HPSE, HRH1, HTR7, IFI30, IFIH1, IFITM3, IGSF3, IL13RA2, IQSEC3, ITGA2, ITGBL1, ITPK1, JAKMIP3, JAM2, KCNJ15, KCNJ8, KCNV1, KIAA0513, KNDC1, LAMC2, LAMC3, LGALS2, LGR6, LMO4, LMX1A, LRIG1, LRP8, LTK, MAMDC2, MANSC4, MAPT, MATN3, MBP, MC1R, MC5R, MCMDC2, MEGF9, MEOX2, MGP, MLANA, MLC1, MMP17, MOXD1, MROH1, MSS51, MST1R, MSX1, MTTP, MUC13, MUC5B, MYL4, MYO7A, NAALAD2, NANOG, NAV3, NDP, NDRG4, NEU4, NEURL1, NGB, NINJ2, NKAIN1, NOG, NOX3, NPHS2, NR4A2, NR6A1, NRAP, NTM, NTRK1, NTRK2, NXNL1, OLIG3, OPRL1, OTOF, OTOGL, OVCH2, P2RY4, PADI1, PAPPA, PAQR7, PAX3, PDE8A, PDLIM4, PGAP3, PIK3AP1, PLP1, PLXNA4, PNPLA2, PPDPFL, PPEF1, PPM1L, PROCA1, PRSS35, PRSS56, PSTPIP2, PTN, PTPN6, RAB11FIP5, RAP1GAP2, RASD2, RASSF2, RBPJL, RCAN2, RDH8, REDIC1, RFX8, RGCC, RGR, RGS19, RGS7, RHOBTB3, RIPK4, RNF157, RNF212, RNF213, RPH3A, RPRML, RTN4R, RTN4RL1, RXRG, RYR2, SACK1A, SACK1G, SCIN, SCTR, SCUBE2, SEMA7A, SERPINF2, SEZ6L, SGK3, SH3TC2, SHISA3, SIGIRR, SLC14A2, SLC15A2, SLC18A2, SLC25A42, SLC27A6, SLC28A3, SLC39A12, SLC4A11, SLC4A4, SLC4A5, SLC5A12, SLC6A11, SMPD3, SNX18, SOX10, SOX13, SOX8, SPIRE1, SPIRE2, SRGN, SSTR1, ST8SIA1, STK32A, SULT1C4, SVOPL, SYCP1, TAFA1, TAFA5, TAL2, TAP1, TDRD6, TEK, TFAP2B, THSD1, TIE1, TM6SF2, TMC3, TMEM116, TMEM156, TMEM82, TRHR, TRIM67, TRPC3, TRPM2, TRPM3, TRPV4, TTN, TXK, UBXN11, UNC5D, USF1, VIP, VSTM2A, VWA2, VWC2, WNT7B, ZIC1, ZIC3, ZNF488
